Gene lists read by software from the paper's tables and supplementary files (Rummagene). Names were converted to human gene symbols, whatever the organism studied; row order is not kept.

Genes (8): RASGRP2, ARHGAP4, TTC9, GABRP, DTL, DPM3, PTPN6, CD37
Column: fonc-14-1354940.nxml-Table_3-Unnamed_0

Genes (150): IFT22, NFYA, POLD1, THNSL1, ZNF74, CUL9, CDC25A, RELB, GAB1, DNMT3A, SHMT2, AXIN1, FGF2, TBXT, AURKB, CATSPERG, MAGEC2, KRT32, TRPV5, CSNK1A1, RAD51, SCNN1D, MMP10, ZNF124, HDGFL3, CDCA3, TIPRL, HRG, DHTKD1, VAPB, ARID3A, GPR137B, ATG3, NPRL3, SPDL1, PLK1, NUP54, TCIM, ZNF268, SLC5A6, ZFHX3, ACTR6, SKP2, CEBPA, KLHL12, TENM3, SLC5A3, PRIM2, MIER2, TECPR2, BCL7A, CNIH3, GINS2, PTTG1, CSTF1, SMO, HMGB2, TFPI2, GATC, ADGRE3, SLC35E3, GEMIN6, CCNA2, ABCA1, HJURP, CLDN11, CUL7, C17orf75, ANKEF1, IQSEC3, ILF3, PRPS1L1, FIRRM, PYCARD, CHEK1, RFWD3, CDY1, SKA1, SPTA1, STMN1, WDR91, MLXIPL, MGAT4C, BLVRA, KCNC4, ASIC4, CXCL8, CHRNB4, CCT2, CAV1, SOCS1, MYC, ZBTB6, ZWILCH, STYXL1, SPAG5, PDK1, PXMP2, POLE, STK3, FCGR2A, METTL2B, AKAP9, SAP30, GPR161, BID, ZBTB1, HTR2B, UTS2, IRGQ, ADGRA3, DGKG, DYNC2LI1, PAAF1, CSTA, PIGN, BCAT1, FER, TYMS, PTPN13, APOE, CCDC30, KIF3C, CDC20, MAPKBP1, IL32, CDK5, PIMREG, DGKB, TWSG1, TNNI3, GABRG2, PRDM1, FGFR3, ADAMTSL4, TACC3, CDCA8, TLL2, WDR18, APOA2, HSPB1, NREP, ZNF771, ST8SIA3, ADM2, PRSS2, RP2, CLIP2, ISYNA1, DHFR
Column: DataSheet_1.csv--Up-regulated_DEGs

Genes (299): HSPD1, KLHL1, ZDHHC23, FHL5, ABCC9, TGM7, NF1, KIF5B, EMILIN2, CTNNA3, SLC6A16, SLC39A11, RFX4, OTC, VLDLR, PSD, PLOD2, SRGAP1, UGT2A1, CDH8, IFRD1, FKBP4, SCN1A, ZNF516, HCRTR2, MTUS1, PMCH, GRM1, SLC2A13, GDF5, ADAM9, TSGA13, HTR4, FGF17, ZNF462, ALDH1A2, MDN1, MSH4, KCNK1, DIAPH3, TEAD4, CACNG2, F2RL3, RGMA, WNT8A, PNLIPRP1, GLP2R, C5, GPR50, LGALS3BP, OLFM3, IL21, AIPL1, C1QTNF2, IL2, MMP20, PLS3, KDELR3, NR1I2, TEAD1, C1QTNF6, CBS, CRH, FGD1, GGCX, PCDHB8, SPO11, B4GALT5, DLG1, SLC4A8, FBXL17, ASAH2, DLG3, TUSC3, ESRRG, TRIM37, PFKFB2, OLFM4, E2F6, HOOK2, COL6A1, DNAJC6, DDR1, EIF1AY, TNFRSF11A, CYSLTR2, GPX5, ZFY, SLCO1A2, TOM1L1, SIM1, KIF1A, KIF4A, FABP2, GAL3ST3, CPB2, DLG5, ABCD2, TAS2R7, CYP7A1, TMOD2, TAS2R8, FGF21, MMP27, DUSP14, VANGL2, GABRA4, HCN4, PRKCI, SLC6A18, MDM2, C3AR1, KLHL11, BCL2L11, PCDHB2, MC5R, ITGB5, ITGA2, YES1, INSR, LIPF, POFUT3, PCDHB6, OPCML, SCHIP1, SLC8A1, IL31RA, CLDN17, TRPA1, TNFRSF19, OR12D3, LGI1, GGH, TRPC5, C1QTNF7, HELZ, TEX14, PF4, DMRT3, ZBTB33, RIT2, UBQLN3, KCNJ14, FCGR1A, CABP7, AEBP2, B3GNT5, SYNPO2L, MOGAT2, ST7, USP26, AKAP6, TNNI3K, CRISP3, SOCS5, TNFSF18, THBS4, NR5A1, KBTBD3, GCM2, ARSF, TPBG, CKM, BMP15, ELK3, EDNRA, SLC39A14, GPR88, F5, BTNL8, CDH4, NKTR, MKI67, LRRC1, MYOZ3, DMC1, ENC1, ABCC5, KLK13, ADAM12, RIN2, MC2R, LRCH3, PBX1, ZNF365, DLC1, CROT, HAS2, MARVELD1, BRCA2, TRAP1, SH3GL2, COL4A6, PLSCR2, SLC39A2, CLCA4, ADAM23, NPAS3, SLC30A4, KCNC1, MBD2, MYT1L, GPR15, IL12RB2, GUCY2F, AQP4, PLCB1, UPK1A, MASP1, AVIL, ADAM18, BCL2L10, SYCP1, ANXA13, MMP15, BIVM, PRKAR2B, PRG3, LDHAL6B, SPINT3, MAL2, CLIC4, SULT4A1, SCN10A, CLDN12, MAGEB3, LYZL6, CEACAM1, PANK1, ACOXL, MYO3A, RAB23, OR52A1, GRIN3A, COL21A1, ADAM29, CDK2AP1, SLC24A2, CDH13, UPK2, GNG3, TTLL2, PPP1R3A, CLCN5, CPOX, PPEF1, AMOTL1, CD209, WNT2B, HK3, CADPS2, PMS1, SLC2A1, PLEKHA5, SOX11, ATP1B2, KIAA1217, TRPM3, TM4SF5, C14orf119, XPOT, PERP, MYH8, ARHGAP24, CYP3A43, VAPA, CYP2C8, KCNMA1, OR2S2, AREG, NET1, EHBP1, SLC4A9, SYT1, USP29, ZNF507, DDX4, FZD10, SLC36A1, UGT1A6, LAPTM4B, CYP11B2, EFNA1, NID2, NRCAM, CALD1, SMARCA1, TECTB, KIAA1586, MLNR, PTPRK, SLC6A2, IRS2, HES6, VGLL2, GSTP1, AHCY, EXT1, CLDN16
Column: DataSheet_1.csv--Unnamed_1

Genes (490): LGALS7B, DLX4, CLDN14, BBOX1, HOXC8, BTG3, S100A14, SPRN, PRR16, SGPP2, PTHLH, SORD, BARX1, TMEM51, ECEL1, IL1B, RNF152, POU3F2, OAS1, MARK1, MEGF10, INHBA, CKAP2L, UBE2C, APOBEC3H, GADD45G, CD109, SCNN1G, ICOSLG, FRMD5, PRR5-ARHGAP8, RHOBTB3, PPIF, JAKMIP1, MX1, APCDD1L, CSRNP3, DIRAS3, CYP26A1, HTRA4, NHSL1, IL1RN, PAPPA, TEX11, ISG15, ADAMTS2, CHRNA5, FOSL2, WDR72, CDSN, ST18, FBXO39, LAD1, SH2D6, KDM5B, SKA3, KCNH2, MUCL1, PAIP1, LYLDT1, RAB7B, MT1B, FAT2, PRLR, PXDN, CABYR, MT2A, GZMH, DHRS2, CTTN, ARHGEF19, CRYBA2, PMEL, OTP, SLC6A12, CCL11, CARD18, RTP3, TLR3, EFNB1, ITGB6, CFHR4, STEAP3, CCR8, MT1G, NMNAT3, TFAP2A, S100A8, PMFBP1, LZTS1, NKX2-1, FAT1, GTF2IRD1, OR2B6, KRTAP1-5, CA9, PTGFRN, ZNF556, IL33R, TRIML2, CDCP1, SPRR2G, TM4SF19, KRT75, HS3ST2, TNFSF15, EMP1, SACK1H, RNASE2, SDR9C7, PAX8, COXFA4L3, FGFBP1, HMGA2, SDC1, OGDHL, PCDHB9, KLK7, BMP8A, CLEC4E, GPR87, SLC6A15, TMTC3, DYRK3, UBE2QL1, LPAR3, FRMD4A, LAMA1, KRT15, POU2F3, SLC7A11, CD274, BATF2, FSTL3, WNT10A, TRIM36, PYCR1, KRTAP12-2, NOXO1, VSNL1, C3orf80, TEX101, KCNJ6, IGFL2, COL2A1, WFDC5, SCG3, DSC3, APOC2, BCL2L14, MMP13, IFNG, KIR2DS2, STEAP1, VIL1, KLRG2, ATAD3B, CLEC4D, SCD, PTPN14, TTYH3, HOXA7, DNMT3L, PPP4R4, ALOX15B, SACK1D, CALN1, XAF1, P4HA3, SSX2IP, SLC28A3, EMP2, KRT5, ITGA11, KCTD1, LRAT, CCDC150, HOXC5, OSCAR, RTKN, TNFRSF12A, RUNX1, IFI6, PGLYRP4, IL36G, SIM2, CNOT12, SYCE3, SCUBE3, PHOSPHO2-KLHL23, IDO1, KLK8, ANGPTL4, ANO1, GPR141, AFMID, ZYG11A, GNA15, TANC2, SGIP1, FCAR, KCNB2, MDK, PLAT, STAP2, SOST, CYP3A7, ADM, PAQR4, IL13, KCNJ15, TGFB2, B4GALNT4, COL6A6, IRAK3, CCL1, SMPDL3B, JUN, PPP2R2C, HAPLN1, SUV39H2, PSAT1, OAS3, UMODL1, SHROOM2, PHLDA1, MYO3B, BNC1, L3MBTL4, GLS2, LDLRAD3, F2R, KCNQ3, PSRC1, CYP27B1, AK4, NAV1, CYP3A5, TUBB3, KRT33A, IBSP, CCNJL, SMUG1, UNC93A, RHBDL3, CST2, GFI1B, PKP3, GJB6, MMP11, GARIN1B, IFI27, KLK5, EIF4EBP1, ADCY10, ESCO2, COL8A1, CATSPER1, BRIP1, TNFAIP2, LRFN4, CLEC7A, KRTCAP3, CTNND2, TRIM43, DEFB4A, FNDC3B, CNDP1, GBP1, UBE2T, CDC25C, LEMD1, WNT2, SHOX2, TSPEAR, FCGBP, CYP3A4, TSKU, DSG3, KITLG, KCNS3, TLN2, RGS4, RIMBP2, GREB1, HOXB9, IL24, MSX2, GKN1, FMO1, SULF1, RASSF10, IL11, CRYBB2, PARD3B, ALK, SRD5A1, CST11, KRT16, HCAR2, LAMA3, GRIP1, GRHL2, TAF7L, NTM, TMPRSS11A, S100A7, CCDC28B, S100A9, PRAME, LYPD5, ADAMTS4, FPR2, ALOX12B, S100A7A, SLC6A8, APC2, EPHB2, HOMER3, GSDMA, SALL1, GPR37, SUCNR1, SOX9, SCG5, KATNAL2, CBLC, SERPINB5, SRSF12, IZUMO1, JUP, EVPLL, RAD54L, SPOCD1, MFAP2, PRR5L, MARVELD3, FFAR2, CDK18, TDO2, GABRE, HS6ST1, FST, CSAG2, TRIP13, DOCK4, EDN2, TET1, SEMA3C, SDS, IRX2, GPRIN1, LAMC3, GARIN5A, TEX19, TREM2, CIMAP1C, S1PR5, CD177, TMPRSS11E, SPRED1, ELL2, SFN, GRM8, LOXL2, MEX3A, PHF21B, VSIG4, AMH, NKAIN1, AGRN, TGFA, PSTPIP2, PLEK2, MNMIP1, KIR2DL2, ZNF683, HES2, NRG1, CPS1, HOXC9, PCDH19, C1orf74, CCL27, CABLES1, PLEKHG3, S100A2, AJUBA, FOXI1, FOSL1, KREMEN1, ZP4, GPR84, COL6A5, MMP14, BMP1, IFT81, HMGB3, ELOVL3, GJB2, HK2, GBP5, SHC3, AP3B2, CNTNAP2, LMO1, HOXB13, CPT1C, PCSK1, TMEFF1, TROAP, MEGF11, OLR1, ZNF503, HOXC10, ADAM22, IGSF9, FOXL2, FABP7, CDKN1A, THBS2, MYO1B, BDKRB1, PDC, CLSTN2, CLEC5A, CSAG1, MSR1, ESRP2, ETV7, ATF3, FBXO27, DLX2, GNGT1, STC2, CCL3, CHIT1, ITLN2, SH2D4B, CCL4, PSMC3IP, PLAC1, VDR, CD1A, RIN1, XRCC2, LUZP2, PRRG4, TMEM54, CPA6, RET, HILPDA, ESPN, MANEAL, CYP17A1, NINJ1, CKAP4, CHRNA6, ONECUT2, ERC2, GLCE, PROX1, TCERG1L, NRTN, P4HA1, DEPDC1, LCE3B, ZIC5, ECM1, SLC1A3, LAMP3, CXCL5, CDA, HOXC13, NKX3-2, ESRP1, SACK1B, CEACAM19, RNF148, IFI44, FSTL4, TYMP, MTHFD2L, C1QL2, UNC79, LMBR1, NPPC, CSF2, ATP1B3, ADORA2B
Column: DataSheet_1.csv--Unnamed_2

Genes (719): PLEKHA3, POGK, RPS6KB1, TRAPPC11, FYTTD1, SMC6, TNFAIP3, ZNF141, KIN, ORC3, CHST14, CABLES2, PSMD12, ABCC4, TRIM33, ARHGAP26, BAHD1, DMAP1, RPAP3, TMEM178B, PTPN12, METTL14, MEX3C, SEM1, ABCA5, DDX21, DEGS1, CCL5, CBLN3, DNAJC7, NUP160, ADD3, PAXIP1, JMJD1C, NELFCD, EXO5, TRIM13, PHRF1, C2CD2, ZNF394, HSPA14, ZNF664, ANXA5, HERC2, GNA12, PKDCC, ARK2C, CIITA, RECQL, ATXN2, SCYL3, TGOLN2, USP33, HLA-DRB4, INTS13, ZNF284, KIAA1191, KPNA2, CBX1, STK26, ZNF326, NCAPG2, KCNV1, ADNP, HNRNPK, ZNF112, ANKLE2, CYTIP, EXOC8, ARID5A, CERS5, MGME1, CNDP2, IL15, ADAR, TAS2R40, FASTKD2, TNFAIP8, PRKCQ, BRI3BP, LIFR, POFUT4, PHF12, XPO1, RGS1, GTF3C3, FAM13A, IFT80, MICB, KLHL24, NUB1, E2F1, THUMPD1, PRSS16, AP1M1, TMEM150C, AIRIM, DDIAS, CNBP, ADPGK, CNP, PTPRM, C1orf52, ZNF605, PSMC6, ENY2, TRAFD1, DERL1, MRFAP1L1, PTAR1, ODR4, NBPF20, TRMT61B, FAM171A1, ATIC, EP400, AMMECR1L, INSIG2, SKAP2, GEMIN2, HMGN1, CSRNP2, CCNT2, SMARCE1, ESCO1, ICE2, DUT, SERPINE2, LMNB1, DMXL2, CHSY1, DUS4L, RBMS1, ZNF302, KANSL2, SELL, FGFR1OP2, DNAJC21, HMG20B, ERI1, MUC19, SYNPO, PREPL, RFX5, AK6, TERF1, UBA2, XKR4, KDM1B, NIF3L1, RMP64, CDV3, ABRACL, CXorf58, GUCY1B1, CD69, AATF, FAM222A, DCK, PPIL4, SMARCA2, TMEM260, FNBP1, ZNF281, CEP57, UBE2D2, ZNF432, CXCL13, TTC9C, E2F5, ARID2, CLASP1, EIF2AK2, B3GALNT2, TRIM22, ZBTB40, ADNP2, CHEK2, PTGES3, ASF1A, SLC35B4, WDR11, FANCB, RBM28, P2RX4, ZNF445, MPHOSPH9, ADAMTS18, EXOSC2, SHPRH, CRNKL1, TXNDC16, TMEM37, ZNF862, QTMAN, NOAZFP, ERCC6L2, SMAD1, ZFAND6, RTN4, AHCTF1, RBFOX2, MTX3, SNRNP35, MINPP1, MRPS23, KAT6B, HNRNPDL, LYG1, APOBEC3B, PSMD14, RASSF2, SIN3B, DNM1L, SPHK2, CLK1, FNBP4, INTS8, PAN2, SLC35A5, SLC39A6, ZNF559, RASGRP1, IL21R, CDC42BPB, PI4KA, DCPH1, RPF2, ST13, CDC42EP3, USP47, TBX3, SRRT, PCM1, COA1, PNRC1, ZFP30, GORAB, SAMD9L, RBM5, YWHAG, VCAM1, NR3C1, ASAP2, ANKRD33B, AIM2, FANCM, LY75, TUBB2B, SMARCC2, UBE2V2, LYRM9, ZKSCAN1, SUCO, ORC6, SNX9, MTR, HOXC4, DNMT1, ENO3, ZNF589, DPYSL2, ZSCAN29, CORO1C, DLD, TMEM106A, NKG7, DMXL1, PHF3, REPIN1, RABGGTB, PRRC2B, ZFP62, NAGPA, DNAJC9, CRYZ, SLC35F2, FKBP14, OTULIN, CTC1, TMEM14A, USPL1, INPP5D, PRPF39, YKT6, RPS7, PPM1B, RRN3, MTMR4, PHF6, ZNF621, ZNF107, IL27RA, ANKRD36B, ASXL1, DONSON, ZCCHC2, FAM111B, UPF3A, FNBP1L, TTI1, SSBP1, ELP4, EVI2B, PNRC2, EAF1, KPNA3, CCT4, ETV1, RNF44, MAP2K1, CEP135, MIER1, PTK2B, NNT, SCML2, RFC4, MAT2B, ST8SIA1, YTHDF2, NOC3L, IKZF3, RBM39, ZBED5, B3GLCT, KIFAP3, NSRP1, TAF1D, EEIG2, CFAP36, MRE11, PLPP1, CEP350, YWHAQ, CCT3, NPAT, DSN1, CDC23, CCDC71L, CHTF18, VDAC1, CTHRC1, RTN1, TAP1, JOSD1, ZCRB1, SLC25A44, LGR5, ORC2, RTCA, GPAM, ARGLU1, MRPL16, ATR, ETS1, FAM117A, ACVR1, GMFG, LPCAT1, TRMT10C, OSBPL8, VPS35, PSMB9, ANO6, KLHL8, SPIDR, METTL3, NAPEPLD, ENOPH1, C14orf132, ARHGEF17, C9orf78, SERINC1, RSRC1, ASNSD1, IPO8, MACF1, AASDHPPT, SRGAP2C, RPAIN, MIS18A, TIFA, BORCS5, HACD3, CSF2RB, BIRC2, ZNF776, CHTOP, TOMM20, ANAPC16, PRKX, VPS13C, PPTC7, PCMTD2, EIF5A2, EID1, MFF, CD47, CLPTM1L, DEK, FAM47E, TTC13, PKIA, TGDS, OSBP, CD83, TRAF2, MICAL1, UPF3B, LSM12, NUP205, ANKRD44, RIOK1, NEXN, AFAP1L2, RIF1, SLC20A1, DDX1, ARL13B, APOL3, ZKSCAN5, TMEM168, RPS6KC1, CCDC47, TRIM23, TMEM181, PPP1R21, RUNX3, PAXBP1, DFFB, SETX, TSEN15, PDHX, RNF150, DMTF1, CHST15, EPS15, RHEB, BET1, DHX9, EXOSC9, STARD7, CARD8, TCERG1, CD40, TTC19, SPRED2, GOLGA8N, ARF3, LRRC37A2, EMP3, ATP5PD, RPL7L1, APPL2, USP12, HNRNPA3, LCP1, TAF9B, CLHC1, MITD1, FZD1, CHD6, MDM4, TACC1, KLHL15, S100PBP, PELI1, NVL, MIB1, LZTR1, MIA2, CHD3, TXNDC9, KHDRBS1, P2RY8, HNRNPA2B1, UPF2, ZDHHC2, ZNF696, APOBEC3G, SGTB, NEURL1B, HMGN4, ZNF384, NUP62, INTS6L, HNRNPC, NDUFA5, SENP6, EIF5B, SLC7A5, PTER, RAB18, IARS2, RBPJ, ARMC1, DNAJB14, BCOR, SCAF4, RASAL2, GTF2E2, S1PR3, CHST12, SLC9D1, PLCB4, PHOSPHO2, CRYBG1, NAA50, ZFP69B, STX16, PPHLN1, ZFYVE21, MRPS9, VEGFA, PABPC1L, RPS24, WASF1, WDR75, VOPP1, SERTAD2, CHAC2, ZSCAN25, ANKRD10, CRTAC1, APMAP, SCAI, CEP295, U2SURP, COPA, SPPL2A, TOPBP1, ZNF682, AGPAT5, GEMIN5, BGN, CPSF4, LARP6, PAPLN, GZMK, ENOX2, CGAS, WEE1, STARD4, QDPR, NAP1L1, WBP2, DUSP12, MAPKAPK5, TM2D1, MSANTD2, ZNF419, MACO1, PHF11, SPMIP4, C2CD5, KIF2A, NBPF1, CCDC59, SLC7A7, POGZ, ZNF84, BCL2, TLK1, UBXN2A, DGAT2, C4orf46, ASCC3, AIDA, SUMO1, HSPE1, ZNF600, PRKAG2, CCR5, CBLL1, ATAD2, ZNF23, RBBP4, COP1, TMEM243, GTF2E1, FCF1, GALNT17, MCUR1, SHROOM3, METTL8, EIF2B1, ZNF184, MMD2, MGAT5, HNRNPAB, WDR41, MSH2, FBXL4, RASGRF2, LEPROTL1, CRTAM, ODC1, CENPN, BBS12, CAND1, KLHL42, ZNF200, NANOS1, ANKIB1, CCT8, RELT, CDYL, MANEA, PBX3, LAPTM5, LETMD1, GNL2, LUM, DOCK7, PPP2R2D, CBR4, HIC2, CAMTA1, MBNL2, USP46, SASS6, DTX3L, NEK9, ORC4, KHDC4, PPP1CC, NUP107, PARP16, N4BP2, ALKAL2, ITGB1, EGR2, HSPBAP1, IBTK, GXYLT1, GAS2L3, HLTF, DDX46, RNF114, SRSF11, GLIPR1, FKBP5, SESN1, MSN, ANKRD23, BUB3, PDE4B, SUPT20H, MTX2, WHAMM, CCDC77, SGMS1, PNISR, EFNB2, HMBOX1, RFC2, TMEM200C, TMEM263, SLC29A2, DCP2, AFAP1, ELOVL7, GIMAP7, MFGE8, FBXO5, METAP1, COL4A4, DHX40, ETNK1, RMI2, CRLF3, ABHD3, PPP1R8, SETD2, TDRP, RAP1B, SLC38A1, PIBF1, BTBD3, GCA, ANKRD27, TRIM44, PDE6D, C9orf40, CCNT1, TLR6, ZFAND5, PEX1, TVP23B, TAF3, C5orf34, VPS54, IFT52, DCAF6, FBXO32, SLC4A1AP, OSTM1, SEC24D, KANSL1, SH2B3, ZDHHC17, PODXL, LPIN2, ZDHHC9, SLBP, MCM3AP, RINT1, GTPBP4, YEATS4, DBF4, RAD51C, PTCD3, SLC19A2, MALT1, DRAM1, BIRC3, ARL1, EBLN2, MCM7
Column: DataSheet_1.csv--Unnamed_3

Genes (31): TIGAR, CDCA7, RAN, ZNF260, BEX3, COL15A1, ACTA2, RHNO1, LIX1, CENPK, C1QB, ADA, NDC1, SAC3D1, GZMB, NPNT, GRB14, HAUS1, CCL2, DNA2, ZNF367, CENPE, KIF15, JMJD4, CD163, NUF2, CDKN3, MAP7D2, MTERF3, THAP2, PAICS
Column: DataSheet_1.csv--Unnamed_4

Genes (10): FABP6, NAV2, HDAC2, ANTXR1, DST, ATP8B4, PRRX1, GPNMB, PHF14, NUP155
Column: DataSheet_1.csv--Unnamed_5

Genes (42): GPSM2, VASH2, RAPGEFL1, FZD6, B4GALT6, MYB, IRF6, LGR4, CXCL2, RALA, WNT4, IGF2BP3, FAP, CST1, ERCC6L, FXYD2, BMAL2, PLA2G3, SGK1, ICAM5, NOX4, FSCN1, MCM4, PLK4, IGFBP2, RNF19B, HSPA4L, CDC45, STX1A, TP63, TMEM132A, ST6GALNAC2, BIRC5, CDC6, HCAR3, FPR3, DUSP10, WNT5A, UBE2S, CD70, ABCC1, ULBP2
Column: DataSheet_1.csv--Unnamed_6

Genes (24): NCAPD3, SNX10, ADAMDEC1, FGD6, KIF2C, MMD, RAP2C, SEC61A2, LPL, KIF20A, CENPM, BLMH, SUSD4, CHAF1B, TIPIN, SLC9A7, CCNF, NOL8, ANP32E, CCL20, TYK2, ABCA3, POGLUT1, MFHAS1
Column: DataSheet_1.csv--Unnamed_7

Genes (13): PCLAF, MTCL1, CKS2, NUSAP1, CKS1B, CENPU, GMNN, PSPH, DLGAP5, CCNB1, RAD54B, APOC1, GREM1
Column: DataSheet_1.csv--Unnamed_8

Genes (73): TFAP2C, ENAH, PCSK6, ITPKA, HOXA4, PFKFB4, ABTB2, DKK3, DKK1, CXADR, PPFIA4, CCL7, PHLDA3, CENPF, KRT17, TK1, HOMER1, GPR143, PKP1, NRXN1, TNNT1, DSP, DSCAM, DSC2, IGSF3, EFS, IL23A, ANXA4, PTPRF, PLXNA1, FCGR3A, PLXDC2, ASB9, RGS20, OR5P2, SNAI2, APLN, BMP7, TNIP3, FUT1, KLRC2, ZNF488, UNC5B, PDGFRL, OSM, ABCA12, CCND1, ETV4, MYO10, EGFL6, SPR, CXCL6, MOCOS, CLDN1, LRP4, MPP3, PLAUR, TREM1, AQP9, IFIT3, DGKI, COL10A1, SERPINE1, IL1A, EPHB4, SLC11A1, PPP1R14C, CIT, COL7A1, KCNJ5, CHST3, SOD2, HOXA9
Column: DataSheet_1.csv--Unnamed_9

Genes (17): FTH1, PRNP, NCKAP1, FZD7, FANCL, ZNF354A, CASK, MYO6, CALU, WNT10B, SCML1, GFPT2, NPEPL1, PDE7A, ATXN7, COL1A2, SCARB2
Column: DataSheet_1.csv--Unnamed_10

Genes (24): EPCAM, RNF43, OASL, TMEM237, NEURL3, ARL5B, CDCA5, SCO2, ZNRF3, LRP12, ICAM1, CDT1, CXCL3, POLQ, BCHE, NUAK1, RSAD2, NHS, CCR1, XIRP1, KIF13A, TNFRSF9, JAG2, PAQR6
Column: DataSheet_1.csv--Unnamed_12

Genes (23): CENPH, COL11A1, HS3ST4, NEDD1, COL1A1, PTPRR, ATF5, BCL2A1, MMP12, ANKRD22, GATA6, EXO1, MARCO, COL12A1, CHI3L1, PRKDC, CCNE2, IL13RA2, DAPL1, NLRP7, FCGR3B, VCAN, PLA2G7
Column: DataSheet_1.csv--Unnamed_13

Genes (25): AKT3, OLFM1, CDCA2, RFC5, TMEM38B, HMMR, NDC80, ASNS, ATP11C, EZH2, MCM8, UHRF1, MAGOHB, CTPS1, MCM6, FANCI, TMEM200A, LGALS1, DEPDC1B, MTHFD2, PCNA, KNTC1, MASTL, DMD, ANKRD29
Column: DataSheet_1.csv--Unnamed_14

Genes (15): ASPN, FN1, FGF1, DSG2, COL4A5, SPP1, POSTN, ESM1, GJB5, TUFT1, SOX4, COL17A1, GPC1, IFIH1, INPP1
Column: DataSheet_1.csv--Unnamed_15

Genes (5): OIP5, MCM10, FERMT1, MAD2L1, PBK
Column: DataSheet_1.csv--Unnamed_19

Genes (15): RRM2, CCND2, CDK4, AURKA, BUB1, HELLS, KIF11, MELK, CCT6A, CSE1L, CEP55, PARPBP, SMC4, HOXC6, NCAPG
Column: DataSheet_1.csv--Unnamed_20

Genes (6): HOXA10, STAT1, PTK7, KCTD3, COL5A1, SNAP25
Column: DataSheet_1.csv--Unnamed_21

Genes (5): XG, ANLN, MMP3, BMP2, SSTR2
Column: DataSheet_1.csv--Unnamed_22

Genes (20): C6orf141, TNFSF4, COL3A1, ARL14, GNLY, PAPSS2, KIF18B, IFIT1, COL22A1, KIF18A, IFI44L, ANGPT2, FMNL2, COL4A2, FHOD3, PGAP1, CXCL9, SYNPO2, CXCL11, CXCL10
Column: DataSheet_1.csv--Unnamed_24

Genes (7): KREMEN2, ITGAV, ROBO1, ARNT2, RAI14, FOXM1, GADD45A
Column: DataSheet_1.csv--Unnamed_25

Genes (5): MEST, MMP1, TTK, PTGS2, PLAU
Column: DataSheet_1.csv--Unnamed_26

Genes (5): TMPO, CCNB2, GJA1, TPX2, BRCA1
Column: DataSheet_1.csv--Unnamed_27

Genes (18): CDK1, ECT2, INSM1, ZWINT, STAR, NPL, ASPM, LHX2, GAD1, PUS7, LMNB2, PMAIP1, KIF14, TFRC, RAD51AP1, GINS1, FJX1, DTL
Column: DataSheet_1.csv--Unnamed_28

Genes (8): COL4A1, GRB10, CCL8, IDH1, USP18, COL5A2, RCN1, ZIC2
Column: DataSheet_1.csv--Unnamed_29

Genes (10): TNFAIP6, TOP2A, BUB1B, GALNT11, NFE2L3, VRK2, KIF23, LAMB1, RBBP8, PRC1
Column: DataSheet_1.csv--Unnamed_30

Genes (90): CALCA, ERCC2, SLC4A8, ALDH3B1, DIAPH3, SIDT2, AZGP1, CFAP46, DHRS7, GNMT, PDE6B, TBX4, LY6H, CFH, ELF5, NKX3-1, MPZ, HABP4, FPR1, DDAH1, FOLH1, MTA2, MKRN2, ANO10, ASRGL1, VPS45, ACKR1, PLK2, PRR7, STXBP6, CHRDL1, TAGLN, LMF2, GNG13, ITIH4, CXCR5, ANKRD7, CRISP3, TTYH1, SMR3B, CREB3, TSPYL2, PLA2G1B, MAN1A2, NIPAL3, PHF2, ADRA1D, ACSM5, GNGT1, IL23A, SPATA7, ZNF639, IL12RB1, GPD1, MT1M, POU3F4, TRAK2, MSX2, DNAJC6, PTGDR2, HERPUD1, MYH1, CREBZF, C1QTNF3, SLC12A2, KCNQ1, LCE2B, PPP2R5B, MOG, WHR1, ATP6V0E2, TSPAN13, PER3, CACNB1, CCDC170, HIP1R, HOXB8, ABLIM1, CCDC85C, PIK3IP1, ST3GAL6, TIGD6, SNPH, RASSF7, PTGER2, ADGRF1, PLA2G2A, ROR1, SLC5A1, PIK3C2B
Column: DataSheet_2.csv--Down-regulated_DEGs

Genes (221): SLC25A23, CSF1R, FLG, ATP8B3, USP2, PECAM1, DOK3, PLCD1, GNAI2, SEMG1, EBI3, PTPN4, FOXP2, DAPP1, SLA, RPE65, AOC2, LSM10, CASP9, IMPDH1, HSH2D, PRKCG, CD38, MCTS1, SALL3, RENBP, ZNF224, LAT, SYTL1, DEFB126, PTCHD1, CDADC1, STK17B, RAB33A, VAMP4, KLK12, SDCBP2, FLT3LG, SP110, LPXN, FYN, HPS4, SLCO2B1, CABP2, PIWIL1, SLC7A2, FMNL3, P2RY10, BRS3, ACRBP, SUPT5H, SIGLEC10, DEFA5, HCLS1, GZMK, KATNAL1, GNGT2, ITGB2, PLEK, HAS1, BLNK, TRPC7, TAGAP, IL24, EGLN2, ARHGEF6, RETN, P2RX7, RASSF5, IL10RA, STK10, PRM3, CCR9, MMP9, GYPC, RAB3IP, SPOCK2, GLRA2, HLA-DMA, PTPRC, CD4, RAB18, FGD3, PIP5K1B, PARP6, KCNA1, ANXA6, CD2, CD84, CD3E, OLIG1, INSL6, SLC22A2, LTA, MADD, CNN2, SYVN1, DTNB, COX4I2, DPEP3, TNFSF12, RAB11FIP4, GBA3, SLA2, ATP6V1E2, GRIN2B, ZNF324, VIP, NPPA, LY6G5C, GPR85, LRRK1, CSRP3, RERG, PDK2, MC3R, GATM, GMIP, LFNG, HLA-DPA1, ADRA1A, GPRC5D, DEF6, CES3, CD3D, CD6, PTCD1, OCLN, CD226, GRPR, KCNA7, LSP1, RNASE6, PRG2, ABI3, RASSF2, SEC14L3, LSM2, DIRAS2, COTL1, DAZAP2, CD14, EHD2, NKG7, CDX1, RRS1, CD96, HLA-DMB, CLDN9, FBXO25, RUNX3, RYR1, EGR2, UBASH3A, SNX22, SPIB, VAV1, MXD4, BIN2, PTH, CA11, ADORA2A, FBXO40, CDX2, SIRPB2, SYK, ABTB1, CYP2E1, FBXO2, CXCR3, FEZ2, CDKN2D, FXYD7, TNFSF14, HTR1B, CBX2, ZNF571, KLK2, TRIM9, ATP1B4, RIPK3, SLIT3, TPK1, PASK, MNDA, CHRM2, SLC2A9, TFAP4, ALPL, HRH2, LST1, AKNA, EBF2, TNFRSF17, MYO1G, CILP, EAF2, ADAMTSL1, SPARCL1, RASGRP4, LGALS2, OXA1L, AGXT2, CCL22, FCN1, MYO1F, RAC2, CST3, PPP1R3B, RPS6KB2, PRKACB, MOCS1, TINF2, CYP3A7, TREX1, CST7, CYSLTR1, PLA2G2D, OR1G1, RASAL1, SRY
Column: DataSheet_2.csv--Unnamed_1

Genes (601): CRLF1, SCN4A, ANKFN1, TLR9, RP1, SEMA3E, CAND2, ABCA13, CYTL1, ABCA8, FLT3, KCNH8, IKZF3, SLC38A11, AMFR, FAIM2, IGF1, OGN, KLHL32, HSPA12B, WDFY4, TSPAN12, DIO1, PPP1R42, P2RX1, ICAM3, TOX, CD163L1, ADCY2, MAEL, TOX2, MAP4K2, ENPP3, PCDHB4, ANKRD55, CYP2A7, CTSG, LGI1, SLC45A3, ALPK2, SUSD5, TMT1A, LIMD2, ENTPD3, TMEM213, CHST8, MEOX2, DPPA4, MAPK10, ZNF439, CA3, CFP, MS4A2, COLQ, DACT2, SOSTDC1, PKD1L1, HMGCLL1, PID1, ANGPTL5, ASCL3, ARHGAP25, FAM107B, TMOD4, RUNX1T1, MYH8, LAMB2, BPI, LOC728392, EFCAB6, HPGD, ATP1B2, IRF8, CIMIP6, ZNF541, LAT2, ADARB1, SOX8, PAGE5, CLEC4C, IGFALS, NLGN1, TMEFF2, PDE2A, GHRL, COL4A3, MYRIP, PRKCE, KLRG1, FLI1, KAZALD1, SORCS1, CCL14, CASQ1, CYFIP2, CADM3, GFRA1, NMUR1, ASPA, CDO1, SORCS3, TMOD1, PTH1R, LDLRAD1, BTG4, ZFR2, KCNJ16, FCRLA, KLF12, ECT2L, ZNF671, CC2D2A, HTR2A, ADHFE1, ZIK1, RFPL2, MAPRE2, PPM1J, PURG, ARRDC5, GSTA1, GPIHBP1, ADCY5, SRPX, ZNF667, GSTA5, SLC26A7, ERAP2, DIO3, TNNC1, FLRT3, C22orf15, FER1L5, RFX2, KLHL34, SCN7A, TNNC2, ARHGAP44, IRF5, TACSTD2, ABI3BP, C4B, PLEKHH2, GIMAP5, SYNPO, PLD4, JAM3, MYOT, CD79B, C10orf67, AK8, CXCL12, KCNG1, ATG9B, EPCIP, CRIP3, LHFPL3, RGL3, LILRB5, FGF9, NLRP4, PTCRA, RSPH10B, ZFP82, SLC4A4, OSGEP, PYGM, RGS5, NOSTRIN, OR4C46, LONRF2, DNAH10, NR2F1, SIRAL2, MYCBPAP, KCTD19, JAM2, SP5, C11orf21, SPEG, CYBRD1, PVRIG, CBX7, ZNF582, CD180, PLCXD3, ATP6V1G3, CLEC3B, CGNL1, PNOC, KRT27, GJB1, KCNJ12, KCNB1, TMEM61, TUB, MYO7B, SEC14L5, AICDA, ACAP1, SLCO1C1, KIRREL3, ZFPM2, TRPC1, FAM174B, DENND1C, LBH, AR, NTNG1, TCP11, SIGLEC6, ABCB4, TMEM204, LTK, SH2D3C, CAPN3, RSPO3, BEGAIN, LCN6, CAPS2, STAP1, DUSP26, TBC1D10C, EDA, GMFG, ZNF540, SUSD1, CYP2U1, CD28, FNDC5, VAT1L, RBFOX1, MYOM1, CCDC148, CNGA3, DNAH6, PHACTR1, ZNF83, TIMP3, ITIH3, PEG10, KBTBD8, FCRL4, TTLL10, NPFFR2, SNTG2, KLHDC1, NXF2, CD36, TSPAN19, RIC3, NTRK3, HPGDS, DACH1, TGFBR3, CARNS1, GP5, KLHL14, SCML4, VIT, POU2F2, DDR2, GIMAP1, CXCL13, PAX5, EVL, MLC1, ASB14, LRRC4C, NR3C2, PCBP3, RAPGEF3, PLAC9, RCAN2, F10, CASQ2, UNC45B, CDC20B, C4BPA, NKX6-3, SOD3, UCHL1, SNED1, ABCB1, XAGE1A, SPAG16, PAGE2B, HPCAL4, DPF3, AMY1C, HSF5, DKK2, LRTOMT, CAMK2B, ZFP42, FXYD1, CCDC68, CRHBP, SUSD3, INPP5D, HRK, HSPB2, MYH11, ZNF879, CCDC85A, NAP1L3, MAP6, PCDHB15, C16orf86, PARP15, GIMAP7, CA8, CD40LG, TNNI2, FAM47E, TGFBR2, ODAM, PCDH20, CTSF, CCDC39, ZMAT1, BHMT2, PAGE2, HSPB7, ESR2, TSGA10, SVOPL, COBL, PLN, LEPR, TLR10, CNTN1, PCDHB5, PNMA3, GSTM5, TMEM132C, ART4, BAALC, F13A1, ITGA7, TRAF3IP3, FCRL3, TMED8, CYP2C8, MGP, RORC, C8orf34, CPEB1, GDF10, DMRTA1, PRR4, FAM151A, CRYAB, FGF13, TSPAN7, FOXP1, CLEC4G, CNRIP1, PXK, ATP1A2, TEK, PLEKHA2, PRL, AK5, PLD5, POU4F1, DNAAF1, FCAMR, HHEX, MAOB, EDNRB, RERGL, RAI2, MUSTN1, TMEM156, EFHB, ACOX2, L1TD1, LCA5L, SUN2, ASTN1, SLC6A16, GABRA3, PNPLA7, PEBP4, MOGAT2, PPP1R1A, ZNF549, CCL23, RGN, TSPAN33, TRIM55, ABLIM3, ZNF257, AFF3, ZNF385D, NEK11, PLIN5, HVCN1, SERP2, ARHGAP6, ATP6V1G2, RGS9, CD69, TIE1, VNN2, TAL1, FCRL5, C12orf42, SYT17, SHE, PCOLCE, CAPN12, KHDRBS2, CHGB, DGKG, SLC40A1, FAM162B, NLRP1, RBM20, TLL1, CMTM8, SGSM1, FAM78A, C16orf89, CUX2, DAZL, FAT4, ACY3, ARHGAP30, ZNF135, GGT7, AIRE, LRRC36, CD79A, ABCC6, SMOC2, PIK3CD, GLYATL1, EBF1, NCF1, RUNDC3B, SIT1, DRD1, CD160, BMP3, SLC32A1, LAMB4, RASAL3, S1PR1, TMCO5A, DOK7, NAPSA, ABHD12B, GP1BA, DNASE1L3, CGREF1, PPP1R3E, DENND5B, DLEC1, FGF7, PDLIM3, SP140L, MAP1LC3C, FOXF1, TMC8, ROPN1, FAM184A, GSTA2, USP44, EMCN, RECK, TRIM7, PRH2, TTLL6, ASPG, CBFA2T3, PRPH, CTSE, AMPD1, EFHD1, BTLA, SGCG, ZNF214, C11orf52, KLHL6, ZSCAN18, DES, CLCF1, TPO, SOBP, LYPD2, MYBL1, MIA, ANKRD42, TKTL1, FAM153A, RASL11A, CFAP144, NME9, NUDT10, PDZD2, RAB3C, DOCK8, TNNI3, TTN, NAP1L2, ANK1, GP2, TMEM47, GPR183, ANKRD44, MMRN1, FLRT2, RCSD1, KIF19, TMEM100, P2RY8, TNXB, CD5L, MASP1, FRMPD2, C6orf118, DCN, PCDHA11, SGCE, HDC, IGSF10, HPR, AXDND1, CASP12, BEST2, CMA1, KCNIP2, COL19A1, PNLDC1, CNTD1, SPEF2, CNR1, PDCD1, CHRDL2, SLC34A1, MFSD6L, ROPN1B, MYOC, SYNDIG1, TBX15, MADCAM1, TMSB15A, STMN2, ZNF831, NCR3, POU6F1, DCLK1, CD52, DSC1, ANGPTL7, CETP, HHATL, RXFP1, EPHB6, COL14A1, PTPN7, AQP1, CDH19, ZNF404, PON3, SNAP91, NR0B1, ECSCR, CPA3, SHD, TTC16, NR1I2, ZDHHC14, NTS, KRT222, ZPBP2, EYA1, PKNOX2, FHAD1, PRB2, EMB, AGMAT, SLITRK5, KLHL3, ZNF441, DRC11, EDN3, FCHO1, PRPH2, DMRTC1, ITGAL, SKAP1, ARHGAP15, BEND5, ITM2A, GUCY2C, THSD7A, ANKAR, KBTBD11
Column: DataSheet_2.csv--Unnamed_2

Paper: PMC11157084 (part 1 of 4)
